Paper: PMC13667126
Source: Rummagene, which extracts columns of genes from supplementary tables. Genes are given as human symbols even where the study used another organism, and not in the table's order.

Column: v1.xml-Table_1-Carbon_Number
Genes (19): CKLF, TBL1XR1, NUCLEOLIN, C7, C3, CD82, POLR3G, POLR3H, C9, PLAC8, C6, C12orf57, SUPT20H, POLR3F, BBS9, C5, MIEN1, POLR3E, C4A
